Paper: PMC3998291
Source: Rummagene, which extracts columns of genes from supplementary tables. Genes are given as human symbols even where the study used another organism, and not in the table's order.

Column: e-70-0o124.pdf-0-Unnamed_0
Genes (8): C2 C3 C4A C5 C6 C7 HMX1 RLN2
